Paper: PMC10556288
Gene lists read by software from the paper's tables and supplementary files (Rummagene). Names were converted to human gene symbols, whatever the organism studied; row order is not kept.

Column: jvs-24-e73-s004.xls-jvs-24-e73-s004-Unnamed_1
Caption: correlation with DE genes from RNA-seq result that conducted with same tracheal RNA samples (**Supplementary Table 4**)  Supplementary Table 4Relationship between miRNA and mRNA sequencing of H5N1-infected trachea tissues at 3 day post-infection (resistant line vs. susceptible line)
Genes (115): TRA2B MAP2K4 NSMCE2 PLCXD1 NCAPH MRPS6 NBL1 BDKRB1 RAB5A CYP51A1 EREG B3GNT5 PRDM1 TMPRSS2 CCL4 PPP2R5E SGK1 KCNQ3 ORM1 TMEM208 USP6NL DLL4 SYPL1 CASTOR1 SLC1A3 GPR85 PHF6 SLC24A3 SAXO2 IGSF5 SLC46A2 CAMK2D MYLK4 VSNL1 GATA3 TOX XRN1 NTNG2 TSPAN8 AJAP1 BNC1 FAM76A SLC38A4 NR4A3 PRAG1 PITX2 TRPM1 NTAN1 EAF2 GATA6 ORMDL2 PHEX PTEN RAB3B NAALADL2 LRRN1 RNF24 ESRP1 RPS6KA6 SPRY3 CLIC2 ENTPD3 TFAP2C CHL1 ADORA1 PAN3 PLCXD2 LRRC2 STXBP1 EPGN PI4K2B SH2D4A SLC6A15 CEBPB CLCA1 ACP3 VGLL1 PAWR LRRC1 PHYHIPL PRUNE2 PGM5 EPHA2 MSMO1 SLC60A1 RTN4 HOXA4 DCBLD1 ENPP6 SIPA1L2 MAPK1IP1L SFRP4 TMEM41B PHACTR3 CD1B VANGL2 MGAT2 ZDHHC20 DLX5 DIO2 RAI2 LTA4H LYSMD3 PKP1 WDR7 SLC35B4 AGBL1 MAPKAPK5 PBX1 DUSP5 IL17REL IRAG1 UBTF MKX MSI2
